Source: Rummagene, which extracts columns of genes from supplementary tables. Genes are given as human symbols even where the study used another organism, and not in the table's order.

Genes (9): ATP5PF, F10, F11, F2, F3, F5, F7, F8, F9
Column: fmicb-11-00385.nxml--Formulae
Caption: **Table 3**  Physicochemical properties of the prepared water-soluble filmsF1F2F3F4F5F6F7F8F9F10F11

Paper: PMC7145891
